Gene lists read by software from the paper's tables and supplementary files (Rummagene). Names were converted to human gene symbols, whatever the organism studied; row order is not kept.

Genes (321): A2M, AAAS, ABAT, ABCA12, ABCA4, ABO, ACADSB, ACAT1, ACE, ACHE, ADA, ADAMTSL2, ADCY10, ADRA2C, AGPAT2, AIPL1, AKR1C2, ALDH3A2, ALOXE3, AMPD1, ANGPTL3, ANKK1, ANKRD26, ANXA5, AP4E1, APOA2, APOL4, AQP7, AR, ARFGEF2, ARNT2, ARX, ATIC, ATL1, ATP6V0A4, ATXN1, ATXN3, BCR, BLM, C1QB, C5, CACNA1A, CACNA1S, CASK, CASP10, CASQ2, CAST, CCDC50, CCDC78, CD207, CD4, CD55, CDKL5, CEP164, CEP43, CFH, CFTR, CHD8, CHRNA3, CHRNA7, CHRNG, CIITA, CLCN7, CNTN1, COG6, COL11A1, COL11A2, COL13A1, COL18A1, COL1A1, COL1A2, COL25A1, COL5A1, COL6A3, COL7A1, COL8A2, CPT1C, CRIPTO, CRTC1, CTDP1, CUBN, CYP21A2, CYP2B6, CYP4V2, DCDC2, DCHS1, DEK, DIAPH1, DNAAF3, DOCK7, DPP6, DRD3, DSPP, DTNBP1, DUOX2, DYNC2H1, DYRK1A, ECE1, EIF4A3, ENG, ENPP1, EP300, EPS8, ESR1, EVC2, F13A1, FAH, FAM20A, FAM20C, FCGR2B, FEZF1, FIG4, FKBP10, FLG, FLNB, FLNC, FMN2, FMO3, FOXC1, FREM1, FUT2, FUZ, GCLC, GIGYF2, GLRB, GPD1, GPD2, GRIA3, GRK1, GRM1, GRM6, GUCY2D, GUSB, HAVCR1, HERC2, HIP1, HK1, HLA-B, HLA-DPB1, HLA-DQB1, HLA-DRB1, HMBS, HNRNPDL, HOXA1, HPS1, HTT, HYDIN, IFT80, IGFALS, IGSF3, IL17RA, IMPG1, IMPG2, INPP5E, IQSEC2, IRS1, ITGA2B, ITGA6, ITGA7, ITGB6, JPH3, KANK1, KDM6A, KIAA0319, KIAA0586, KIF1A, KL, KLHL3, KMT2A, KRT10, KRT4, KRT6B, KRT86, L1CAM, LAMA1, LAMC3, LBR, LDHB, LDLR, LGR4, LIPI, LOC102724197, LOXHD1, LRBA, LRRC8A, MASP1, MBD5, MCC, MCOLN1, MED23, MED25, MESP2, MFRP, MLLT10, MSH2, MTNR1B, MUC5B, MUTYH, MXI1, MYB, MYH14, MYH3, MYH6, MYO5B, MYO9B, MYOC, NAT2, NBAS, NBEAL2, NDN, NDUFA10, NEB, NF1, NF2, NHLRC1, NPC1, NPHS1, NR3C2, NRG1, NSUN2, NUP214, ORAI1, ORC1, ORC4, OTOA, PAPSS2, PCCA, PCK1, PCLO, PDX1, PHB1, PI4KA, PIGT, PIGV, PKD1, PLEC, PMS2, PNPT1, POLE, PPOX, PRIMPOL, PRKCSH, PRSS1, PSPH, PTPN14, PYGL, RAD54L, RAI1, RASA1, RDX, RIGI, RNF135, RNF213, RNF6, RP1L1, RPE65, RYR1, SACK1H, SCARF2, SEC63, SELE, SEMA4A, SETX, SH3GL1, SHANK3, SHROOM4, SI, SLC26A8, SLC29A3, SLC4A11, SLC5A5, SLC67A1, SLCO1B1, SLX4, SPECC1L, SPEG, SPTA1, SQSTM1, SRCAP, STAG3, SYNE1, SYNJ1, TARS2, TBC1D24, TBP, TBX20, TCF12, TECPR2, TENM3, TEX11, TIMP3, TMC6, TNFRSF11B, TNXB, TP53, TPMT, TPO, TRDN, TRPM7, TRPV3, TSC2, TSPEAR, TSPYL1, TTC21B, TTN, TUBG1, TUSC3, UBE3B, UBR1, UNC93B1, USH2A, VEGFC, VPS35, VWF, WDR35, WFS1, WNK1, XYLT1, ZFHX3, ZFHX4, ZMYND11
Column: Table_1.xlsx-Sheet1-Gene_Symbol
Caption: finding likely pathogenic variant identification was shown in Figure S1. A list of variants (**Table S1**)  List of variants through the screening of variants frequencies, mutation status, and inheritance mode  Click here for additional data file

Paper: PMC6749797
